Gene lists read by software from the paper's tables and supplementary files (Rummagene). Names were converted to human gene symbols, whatever the organism studied; row order is not kept.

Genes (8): DYNLRB2 GABARAPL2 HERPUD2 LAMTOR2 LGALS1 LSM7 MRPS31 NDUFB10
Column: fcell-13-1714529.nxml-TABLE_1-Gene

Paper: PMC12748226
